Paper: PMC10725469
Gene lists read by software from the paper's tables and supplementary files (Rummagene). Names were converted to human gene symbols, whatever the organism studied; row order is not kept.

Column: 41598_2023_49440_MOESM2_ESM.xlsx-Supplementary_Table_1-Unnamed_2
Caption: group compared to DEM-AD with an adjusted p-value < 0.05 (Fig. 2A, Supplementary Table **1**)  Supplementary Tables
Genes (112): ADA2, ADAM22, ALDOA, ALDOC, APLP1, APLP2, APOA1, APOE, APP, BASP1, BPNT2, C2, C6, C9, CACNA2D1, CADM3, CANT1, CD55, CDH13, CFH, CHGA, CHGB, CHI3L1, CHL1, CP, CRTAC1, DDAH1, ECM2, ENO1, ENO2, EPHA4, FSTL4, GAA, GAP43, GDA, GOT1, GRIA4, HS6ST3, HSPG2, HYOU1, ICAM5, IGFBP2, IGFBP7, IL6ST, ITIH5, L1CAM, LDHA, LDHB, LRP1, LTBP1, LTBP4, MAN2A2, MARCKS, MDH1, MEGF10, MEGF8, MEGF9, NAXE, NCAN, NEGR1, NELL2, NEO1, NFASC, NICOL1, NPTX1, NPTX2, NPTXR, NPY, NRCAM, NRN1, NRXN1, NRXN2, NRXN3, NTRK2, PAM, PARK7, PEBP1, PGK1, PKM, PPIA, PRNP, PROS1, PTPRF, PTPRG, PTPRN, PTPRN2, RARRES2, RELN, ROBO1, RTN4RL2, SCG2, SCG3, SEMA7A, SERPINI1, SEZ6, SEZ6L, SEZ6L2, SIRPA, SMOC1, SOD3, SPARCL1, SPOCK1, SPON1, SUSD5, THBS2, THY1, TPI1, TTR, VASN, VGF, VTN, WFDC1

Column: 41598_2023_49440_MOESM2_ESM.xlsx-Supplementary_Table_3-Unnamed_1
Caption: group compared to DEM-AD with an adjusted p-value < 0.05 (Fig. 2A, Supplementary Table **1**)  Supplementary Tables
Genes (7): ALDOA, ENO1, ENO2, LDHA, PGK1, PKM, TPI1
